Paper: PMC5712007
Gene lists read by software from the paper's tables and supplementary files (Rummagene). Names were converted to human gene symbols, whatever the organism studied; row order is not kept.

Column: fimmu-08-01624.nxml--Gene
Caption: Whole exome sequencing of the proband revealed a total of 2**3**  Final list of variants identified in the proband after filteringHomozygous variantsCELA1FOXD4GJD3LRRC46MAP3K14NBPF1SYN2Heterozygous variantsC2CD4CCASP5CCDC150CD36CDC27CEP164CES1CXorf40BFBXW10FOXD4L1KRT18MTCH2OPALINPAK2PLECRASA4, RASA4BSERPINA4SLC11A2SPDYE6UBXN11
Genes (26): CASP5, FOXD4, MAP3K14, NBPF1, PLEC, SPDYE6, PAK2, EOLA2, LRRC46, GJD3, CEP164, SERPINA4, SYN2, KRT18, CD36, C2CD4C, OPALIN, FOXD4L1, MTCH2, FBXW10, CDC27, SLC11A2, CES1, CELA1, CCDC150, UBXN11
